Source: Rummagene, which extracts columns of genes from supplementary tables. Genes are given as human symbols even where the study used another organism, and not in the table's order.

Genes (6): CWC22 DAB1 KCNQ1 NR2F2 RCAN2 SLCO3A1
Column: 41598_2024_Article_65538.nxml-Table_2-Gene_Name

Paper: PMC11208528
